Paper: PMC5699894
Source: Rummagene, which extracts columns of genes from supplementary tables. Genes are given as human symbols even where the study used another organism, and not in the table's order.

Column: main.nxml--Gene_A
Caption: included EWSR1-EMID1 (Chr22), ERBB2-PSMD11 (Chr17), ZNF507-AKT2 (Chr19) intrachromosomal translocations, and MLH1-FRY (chr3-chr13) interchromosomal translocations (**Table 2**)  Translocation Identified in UTUC and UBUCFGFR3EWSR1ERBB2AKT2FRY
Genes (5): EMID1, MLH1, PSMD11, TACC3, ZNF507

Column: main.nxml--Gene_B
Genes (5): AKT2, ERBB2, EWSR1, FGFR3, FRY

Column: mmc2.xlsx-total_genetic_alteration-Gene
Caption: In total, we found 982 genetic alterations from 92 tumor samples (**Supplementary Table 2**)  Supplementary Table 2Aberrations found in Ampliseq v2
Genes (73): ABL1, AKT1, AKT2, AKT3, ALK, APC, ARID1A, ARID1B, ARID2, ATM, ATRX, AURKB, BRAF, BRCA1, BRCA2, CDH1, CDK4, CDKN2A, CSF1R, CTNNB1, DDR2, EGFR, ERBB2, ERBB3, ERBB4, EZH2, FBXW7, FGFR1, FGFR2, FGFR3, FLT3, GNA11, GNAQ, GNAS, HNF1A, HRAS, IDH1, IDH2, IGF1R, ITK, JAK1, JAK2, JAK3, KDR, KIT, KRAS, MDM2, MET, MLH1, MTOR, NF1, NOTCH1, NTRK1, PDGFRA, PDGFRB, PIK3CA, PIK3R1, PTCH1, PTCH2, PTEN, PTPN11, RB1, RET, ROS1, SMAD4, SMARCB1, SMO, SRC, STK11, SYK, TERT, TP53, VHL

Column: mmc1.xlsx-Supplementary_Table_1-Gene
Caption: This panel examines 2855 mutations in 50 commonly mutated oncogenes and tumor suppressor genes (**Supplementary Table 1**)  Supplementary Table 1Genes covered in Ampliseq v2
Genes (46): ABL1, AKT1, ALK, APC, ATM, BRAF, CDH1, CDKN2A, CSF1R, CTNNB1, EGFR, ERBB2, ERBB4, FBXW7, FGFR1, FGFR2, FGFR3, FLT3, GNAS, HNF1A, HRAS, IDH1, JAK2, JAK3, KDR, KIT, KRAS, MET, MLH1, MPL, NOTCH1, NPM1, NRAS, PDGFRA, PIK3CA, PTEN, PTPN11, RB1, RET, SMAD4, SMARCB1, SMO, SRC, STK11, TP53, VHL
